Source: Rummagene, which extracts columns of genes from supplementary tables. Genes are given as human symbols even where the study used another organism, and not in the table's order.

Genes (37): ADRA1A, ADRA1B, ADRA1D, ALOX5, BCHE, CDK1, CHRM1, CHRM2, CHRM3, CHRM5, DYRK1A, EGFR, ESR1, ESR2, F2, GSK3B, HMGCR, HTR2A, IGF1R, INSR, LDLR, MAOB, MAPK1, MAPK3, MAPT, MMP2, MPO, NR3C1, NR3C2, PARP1, PRKCA, PTGS1, PTGS2, RARA, RARB, SLC6A4, VLDLR
Column: BMRI2022-9494548.nxml--Name
Caption: as core targets for molecular docking with OBL candidate components, see Figure 2(d) and **Table 2**  Potential target information filtered by network topology parametersMAPK3MAPK1EGFRESR1NR3C1MAPTGSK3BCHRM1F2IGF1RRARAADRA1BPTGS2ESR2PRKCAPTGS1PARP1RARBADRA1AADRA1DALOX5BCHECDK1CHRM3CHRM5LDLRMAOBCHRM2DYRK1AMMP2HMGCRHTR2ASLC6A4INSRVLDLRMPONR3C2

Paper: PMC9805396
